Paper: PMC12485205
Source: Rummagene, which extracts columns of genes from supplementary tables. Genes are given as human symbols even where the study used another organism, and not in the table's order.

Column: 41598_2025_Article_4205.nxml-Table_1-Gene_name
Genes (8): HOXD10 EGR1 ELK3 MAGEL2 LYN FANCA BMP2 DVL1

Column: 41598_2025_4205_MOESM1_ESM.xlsx-Table_S2-Unnamed_4
Genes (195): TMEM201 PLIN2 ABCC2 TMEM240 PCDHB11 NELFCD ACAP3 THAP4 TATDN1 PRC1 ITGA7 PEX10 PHLDB1 EHBP1 MARK4 FANCA EIF3H ECSCR NEURL4 PAFAH1B3 PDCD1 DRC3 PHLPP2 TMEM88 OTUD1 KASH5 PCDH1 NTM MAL2 NT5C3A BMP2 ZNF483 TPD52L2 TRAF3 EMC8 NTNG1 MASTL NEMP1 PLCH2 DEPDC1 NUDT4 TMOD4 MCCC1 ABHD12 NRG2 PLXDC1 PCDHB16 TRMT6 MARCHF3 DTYMK UBE2D2 NPPC MADCAM1 DENND6A BLOC1S1 TPGS1 PITX3 HELB MAPT ARHGEF25 PPP1R7 PPP1R13L PPM1N HIGD1B NECTIN2 PPP2R5E SNURF PIGO EGR1 PAF1 PRIM1 DPEP1 NOSIP NRXN2 ZNF469 PFDN1 ZNRF1 PFN1 PCDHB14 ARHGEF37 LYN TRNAU1AP ZNF831 DRG2 MAGEL2 PHACTR4 ACAP1 PCDHB15 NEUROD4 OSBPL9 NDUFAF3 ZNF23 PI4KB LRRC8B TPRG1L TLX3 ARCN1 DPP9 ARIH2 P4HTM NR1D1 MARCHF8 HIPK3 HDLBP DNAJC5 OR6C75 DNAJC8 PLEKHH3 JAZF1 PPP4R3B PIP5K1A PIWIL2 TMBIM4 PRMT1 TMEM25 HOXD11 DNAJC11 THPO ZNF687 LRRTM2 DPCD TYW2 HOXD10 ZNF19 MATR3 PCDHGB4 ZNHIT2 PASK PIM3 PDE12 PLEKHG2 PCDHB1 ARID1B ELOVL3 ADA2 HLCS PIP4K2C ELK3 ARAP3 NOLC1 PCDHAC2 PFAS PNPT1 TP53 ARID3A TIMELESS PPAT PAIP2 LRIG1 PLPPR3 POLL ITPRIP UBE2I UBE2J2 DNAH2 TOP3A PCYOX1L ABLIM3 ACTB ZNF366 HMGA2 OPA3 PHETA2 TLE7 PAG1 POLR1G DPYSL3 TLK2 TM7SF2 OPRD1 PCDH12 MCM8 OSBPL2 DVL1 PBRM1 MARCO DNAJC18 DTX3 ZNF143 NUP214 PRELID3B MAN2A2 TMEM95 SOX15 DHX58 NPAS3 DNM3 ORMDL2 PIK3CD PACS1 NDUFB9 PRKCZ NDUFA6 HIVEP1 ORC3

Column: 41598_2025_4205_MOESM1_ESM.xlsx-Table_S3-Unnamed_4
Genes (166): EMC1 ATP8B1 FTMT ARID3C GHRHR DCC GALT AURKAIP1 ADCK5 ERCC2 GABRR1 FXYD4 MAL2 EIF2AK4 DGKB PM20D2 TMEM201 PMS1 ASNS AGRN TMEM132D TFB1M CDC25C CADPS2 NEGR1 STKLD1 MAF1 ARMC10 MAGEL2 ARL15 TMEM200B THSD1 FANCA SUCLG1 AHRR THADA CLDN20 ANGPTL7 DRC4 FOSB AREL1 ADCYAP1R1 DCP1B EIF4A3 ADAMTS13 NOSTRIN DNAJC1 MAP3K20 EEIG1 MACROD2 DISP3 DOK3 OTUD6B DENND2A HOXD10 DYNC1LI2 BCAM EGR1 CTNNBIP1 ANP32E EDAR PLD1 GDF15 ANO3 STX17 TIAM2 PLEKHA7 ELL DOCK8 CHD2 BABAM2 PDK1 DBNDD1 FSIP1 CWC27 OSBPL9 GNG12 TATDN1 DYNC1H1 ANK3 MAPK4 CAP2 B4GALT7 CLASP1 DDX41 TMEM185B CEP63 ASTN2 CUTC DDX18 FYB1 BAMBI DEFB4A GALK2 CFAP69 CHCHD7 DNAJC11 NLRC3 ANTXR2 GFRA3 TLR3 CACNA2D4 DVL1 TFCP2L1 BMP2 ELK3 DOCK5 GEMIN5 POLR1G NOC2L PIGB STK10 TRPS1 DGAT1 APBA2 ARHGAP20 NPAS3 PIK3CD ATOH7 TCF25 CARD14 PON1 CATSPERQ PHF20 ATRNL1 DEF8 AKIRIN1 DPP10 GABPA PHACTR4 G6PC2 LYN ATP6V1H CLSTN1 GNRH1 CNOT10 PPFIA3 ATP5PF MAP2K4 FNDC5 CFAP206 POU2AF3 POU2AF1 AHI1 CHST9 PIK3C2A GJB7 PDS5A FZD5 PMFBP1 CFAP74 CIITA BCL3 TLN2 GDPD5 GIPR FANCF NMNAT1 FAM53C PLAG1 DNM3 APOF DEF6 CNOT8 TERB1 CHCHD3
